Paper: PMC10941415
Source: Rummagene, which extracts columns of genes from supplementary tables. Genes are given as human symbols even where the study used another organism, and not in the table's order.

Column: 13036_2024_417_MOESM1_ESM.docx-0-Target
Genes (7): LAMA3, VEGFD, VWF, ITGB4, TNXB, VEGFC, FLT1
